Source: Rummagene, which extracts columns of genes from supplementary tables. Genes are given as human symbols even where the study used another organism, and not in the table's order.

Genes (5): SHMT2, MTHFD2, MTHFD1L, SHMT1, MTHFD1
Column: 40170_2018_185_MOESM1_ESM.docx-0-Gene_Name
Caption: isolated from cells using the Qiagen RNeasy mini kit and quantified using a Nanodrop ND-**1**  Table S1. List of primers used for qRT-PCR in this study. (DOCX 12 kb)

Genes (29): HNRNPM, RPS13, HSPD1, HNRNPR, H3-4, RPL18, RPS3A, EZR, DDX3X, ILF2, H3C1, H3C15, HSPB1, ENO1, NPM1, SYNCRIP, RPN1, XRCC6, RPA1, SF3B3, H3-3A, HSPA8, LRPPRC, NUFIP2, HNRNPU, RPS5, HSPA9, HNRNPK, RPS8
Column: 40170_2018_Article_185.nxml--Symbol; 40170_2018_185_MOESM5_ESM.xlsx-In-house_method-Co-expression_of_D2PPI_genes_vs_MTFD2_calculated_across_8_096_human_rat_and_mouse_datasets
Caption: 29 MTHFD2-interacting proteins, from here on referred to as the D2PPI gene set (Table **1**)  MTHFD2 protein interactors identified by CoIP and MSHSPA8HSPA9HSPB1HSPD1NPM1HIST1H3AHIST2H3AHIST3H3H3F3AXRCC6RPA1HNRNPKHNRNPMSYNCRIPHNRNPRHNRNPUSF3B3LRPPRCILF2NUFIP2DDX3XRPL18RPS13RPS3ARPS5RPS8ENO1EZRRPN1

Genes (22): H3C1, HNRNPR, RPS13, LRPPRC, NUFIP2, HSPA9, SF3B3, HNRNPK, HNRNPM, RPN1, RPL18, RPA1, RPS5, EZR, HNRNPU, NPM1, SYNCRIP, ILF2, H3-4, ENO1, DDX3X, HSPA8
Column: 40170_2018_185_MOESM5_ESM.xlsx-SEEK-Co-expression_of_MTFD2_was_calculated_against_protein_interactors_across_more_than_3000_human_datasets_using_SEEK_tool
Caption: closely related biological function [32, 33]. Using a previously described method [17], we scored 2**5**  Co-expression scores between MTHFD2 and the D2PPI genes. The gene co-expression were calculated across 8097 human, rat, and mouse datasets using in-house tools, or against ~ 3000 human datasets using SEEK. (XLSX 11 kb)

Paper: PMC6158883
